Paper: PMC11093374
Source: Rummagene, which extracts columns of genes from supplementary tables. Genes are given as human symbols even where the study used another organism, and not in the table's order.

Column: pone.0303357.s001.docx-0-Unnamed_3
Genes (8): NAF1, ZNF208, RTEL1, MYNN, ZNF676, PXK, STN1, TERT
